Source: Rummagene, which extracts columns of genes from supplementary tables. Genes are given as human symbols even where the study used another organism, and not in the table's order.

Genes (5): CYP3A4, CYP1A2, CYP2B6, CYP2C19, CYP2D6
Column: ndt-14-567.nxml--Major_elimination_pathway
Caption: effect resulting from CYP2D6 polymorphisms or DDIs when coadministered with CYP2D6 substrates or inhibitors.12,14 **Table 1**  Antidepressants and CYP enzymesCYP2C19CYP2D6CYP1A2, CYP2D6CYP2B6RenalCYP1A2CYP2D6, CYP3A4CYP3A4

Paper: PMC5822840
